Gene lists read by software from the paper's tables and supplementary files (Rummagene). Names were converted to human gene symbols, whatever the organism studied; row order is not kept.

Genes (16): TARDBP, RBM15B, U2AF1, ELAVL1, SCAF4, PTBP1, YTHDF1, CSTF2T, RBMX, CPSF6, CHTOP, RBM15, DHX36, SCAF8, LIN28B, SOX2
Column: ijp-21-1-53.nxml-Table_2-RBP

Paper: PMC12860225
